Paper: PMC3889649
Gene lists read by software from the paper's tables and supplementary files (Rummagene). Names were converted to human gene symbols, whatever the organism studied; row order is not kept.

Column: v1.xml-TABLE_I-Gene_abbreviation
Genes (22): ALCAM, CXCR4, DNAJB9, FOXA1, GATM, KANK1, KIDINS220, MGMT, MTUS1, MYCL, NPM1, NTRK2, PDE4B, PLTP, PRKCH, PRPSAP1, RGS16, SGK1, SLC19A1, SLIT2, SYNM, TST
